Paper: PMC10778845
Gene lists read by software from the paper's tables and supplementary files (Rummagene). Names were converted to human gene symbols, whatever the organism studied; row order is not kept.

Column: ijms-25-00428.nxml--Unnamed_0
Caption: showed one of the highest sensitivities, in addition to the highest specificity and accuracy (**Table 1**)  Sensitivity, specificity, and accuracy of the TFH cell markers studiedCXCR5PD1BCL6CD134CXCL13ICOSCD10
Genes (6): BCL6 CXCL13 CXCR5 ICOS MME TNFRSF4
